Source: Rummagene, which extracts columns of genes from supplementary tables. Genes are given as human symbols even where the study used another organism, and not in the table's order.

Genes (367): ABCA8 ABHD4 ABLIM3 ACTA1 ADAMTS19 ADPRHL1 AFAP1L1 AGTR1 AHNAK2 AIF1L AK7 AKAP19 ALDH1B1 ANGPTL4 ANK2 ANKRD6 ANTXR2 APOM ARID5B ARPP21 ARRDC4 ASB4 ASPHD2 ATP1A2 ATXN1 AZGP1 B3GNT9 BAMBI BCAN BCAS1 BGN BIRC7 BLNK BMP5 BMPER C15orf62 C3 C3orf52 C4orf54 C5AR1 C5orf58 CA3 CA8 CACNA1C CACNA1S CACNG1 CACNG6 CALD1 CAMK2A CARNS1 CASP4 CASP8 CBFB CCDC125 CCDC68 CD226 CDCA7L CDS1 CELF2 CER1 CH25H CHRNA4 CHSY3 CKM CKMT2 CLSTN2 CLYBL COL20A1 COL24A1 CPED1 CRIM1 CTNNA3 CXCL12 CYP1B1 CYP4X1 DCC DCDC1 DEPP1 DKK1 DRAM1 DSEL DYSF EDNRA EFNA3 ELF4 ELL2 EMCN EMILIN3 ENG EPAS1 EPCIP ERRFI1 F2RL1 F2RL2 FABP4 FAM171B FAM184B FAM241A FAS FBXL22 FES FGD3 FGD5 FGF13 FGF9 FILIP1L FREM1 FSTL1 FSTL5 FXYD7 GALNT5 GATA3 GATM GBP3 GDF15 GDNF GEM GFOD1 GJC3 GNB5 GRAP2 GREM1 GRIP2 GYG2 HACD1 HAP1 HAS2 HCLS1 HCN1 HCN2 HES6 HHEX HK2 HMOX1 HNF4G HRH2 HRK HS3ST3B1 HTR1B HVCN1 ID2 ID3 IFIH1 IGSF11 ILDR2 INHBA IRX2 ITGA10 JDP2 JUND KBTBD11 KCNAB1 KCNC4 KCNE4 KCNJ10 KCNQ1 KIF19 KRT17 KRTAP4-7 KRTAP4-9 KY LAMA1 LDB3 LINC02798 LMOD2 LPIN2 LPL LRRN2 LVRN LY6G6C LYPD1 MAB21L1 MAMLD1 MAP1LC3C MAPK11 MAPK15 MGAM MICB MLLT3 MMP1 MMP10 MMP14 MSX1 MSX2 MTURN MUC19 MXD1 MYBPC1 MYBPC2 MYCBP MYH2 MYH3 MYH8 MYOM2 MYOM3 MYOT NCALD NEDD9 NES NETO1 NGF NHERF1 NID1 NKAIN2 NKAIN4 NKD2 NOS3 NPTX1 NR6A1 NT5E NTNG1 NUP210 NUPR1 ODAD3 OSGIN1 P2RX1 P2RX5 P2RX6 PACSIN1 PADI2 PATL2 PCDH11X PCDH17 PCDH9 PCDHB9 PDE6B PDPN PENK PI15 PIK3CG PKIA PLAAT1 PLAC1 PLCE1 PLEKHF1 POU3F1 PPARG PPIC PRDM6 PRELP PRKAG3 PRUNE2 PSD4 PSMB8 PTCHD4 PTGER2 PTPRG PYGL RAB17 RAB27B RAB3C RASGEF1B RASGRP4 RASIP1 RASSF9 RBM20 RBPMS RILPL2 RIMS2 RNF144B RSPO2 RTL1 RTL5 RUBCNL RUMY2 SAMD5 SCN2A SCN3B SCN5A SCN7A SDK2 SERPINE1 SERPINE2 SGK1 SHC3 SHISAL1 SHOX2 SIDT1 SKOR1 SLC13A3 SLC15A2 SLC15A3 SLC24A2 SLC39A8 SLC41A2 SLC6A15 SLC6A17 SLC7A11 SLC7A8 SLC9A7 SLCO5A1 SMAD6 SMAD7 SMOC1 SMTNL2 SMYD1 SNAI2 SNED1 SNTB1 SNX22 SORBS2 SP100 SPAG1 SPOCK3 SPSB1 SPTB SQSTM1 SRL SRPK3 ST3GAL5 ST6GALNAC5 STING1 STK17B STMN2 STX3 STYK1 SUCNR1 SULF1 SYCP3 SYNDIG1L SYNM SYNPO2 SYT6 TAC1 TAPBP TCAF2 TENT5C TES TGFB1 TMCC3 TMEM108 TMEM132D TMEM132E TMEM151B TMEM169 TMEM182 TMEM217 TMEM255B TMEM26 TMOD1 TNFSF11 TNIP3 TNNT3 TNS3 TRANK1 TRIM14 TRIM22 TXNIP UBASH3B UCP2 UGT2B7 ULBP1 ULBP2 USP43 VASN VEGFC VSTM2B WDR44 WFDC1 WIPF3 ZDHHC23 ZFP36 ZFP36L1 ZNF106 ZNF365 ZNF385C ZNF556
Column: mmc3.xlsx-Hoja1-NF2_-_2H9

Genes (368): ABCA8 ABHD4 ABLIM3 ACTA1 ADAMTS19 ADPRHL1 AFAP1L1 AGTR1 AHNAK2 AIF1L AK7 AKAP19 ALDH1B1 ANGPTL4 ANK2 ANKRD6 ANTXR2 APOM ARID5B ARPP21 ARRDC4 ASB4 ASPHD2 ATP1A2 ATXN1 AZGP1 B3GNT9 BAMBI BCAN BCAS1 BGN BIRC7 BLNK BMP5 BMPER C15orf62 C3 C3orf52 C4orf54 C5AR1 C5orf58 CA3 CA8 CACNA1C CACNA1S CACNG1 CACNG6 CALD1 CAMK2A CARNS1 CASP4 CASP8 CBFB CCDC125 CCDC68 CD226 CDCA7L CDS1 CELF2 CER1 CH25H CHRNA4 CHSY3 CKM CKMT2 CLSTN2 CLYBL COL20A1 COL24A1 CPED1 CRIM1 CTNNA3 CXCL12 CYP1B1 CYP4X1 DCC DCDC1 DEPP1 DKK1 DRAM1 DSEL DYSF EDNRA EFNA3 ELF4 ELL2 EMCN EMILIN3 ENG EPAS1 EPCIP ERRFI1 F2RL1 F2RL2 FABP4 FAM171B FAM184B FAM241A FAS FBXL22 FES FGD3 FGD5 FGF13 FGF9 FILIP1L FREM1 FSTL1 FSTL5 FXYD7 GALNT5 GATA3 GATM GBP3 GDF15 GDNF GEM GFOD1 GJC3 GNB5 GRAP2 GREM1 GRIP2 GYG2 HACD1 HAP1 HAS2 HCLS1 HCN1 HCN2 HES6 HHEX HK2 HMOX1 HNF4G HRH2 HRK HS3ST3B1 HTR1B HVCN1 ID2 ID3 IFIH1 IGSF11 ILDR2 INHBA IRX2 ITGA10 JDP2 JUND KBTBD11 KCNAB1 KCNC4 KCNE4 KCNJ10 KCNQ1 KIF19 KRT17 KRTAP4-7 KRTAP4-9 KY LAMA1 LDB3 LINC02798 LMOD2 LPIN2 LPL LRRN2 LVRN LY6G6C LYPD1 MAB21L1 MAMLD1 MAP1LC3C MAPK11 MAPK15 MGAM MICB MLLT3 MMP1 MMP10 MMP14 MSX1 MSX2 MT-ND6 MTURN MUC19 MXD1 MYBPC1 MYBPC2 MYCBP MYH2 MYH3 MYH8 MYOM2 MYOM3 MYOT NCALD NEDD9 NES NETO1 NGF NHERF1 NID1 NKAIN2 NKAIN4 NKD2 NOS3 NPTX1 NR6A1 NT5E NTNG1 NUP210 NUPR1 ODAD3 OSGIN1 P2RX1 P2RX5 P2RX6 PACSIN1 PADI2 PATL2 PCDH11X PCDH17 PCDH9 PCDHB9 PDE6B PDPN PENK PI15 PIK3CG PKIA PLAAT1 PLAC1 PLCE1 PLEKHF1 POU3F1 PPARG PPIC PRDM6 PRELP PRKAG3 PRUNE2 PSD4 PSMB8 PTCHD4 PTGER2 PTPRG PYGL RAB17 RAB27B RAB3C RASGEF1B RASGRP4 RASIP1 RASSF9 RBM20 RBPMS RILPL2 RIMS2 RNF144B RSPO2 RTL1 RTL5 RUBCNL RUMY2 SAMD5 SCN2A SCN3B SCN5A SCN7A SDK2 SERPINE1 SERPINE2 SGK1 SHC3 SHISAL1 SHOX2 SIDT1 SKOR1 SLC13A3 SLC15A2 SLC15A3 SLC24A2 SLC39A8 SLC41A2 SLC6A15 SLC6A17 SLC7A11 SLC7A8 SLC9A7 SLCO5A1 SMAD6 SMAD7 SMOC1 SMTNL2 SMYD1 SNAI2 SNED1 SNTB1 SNX22 SORBS2 SP100 SPAG1 SPOCK3 SPSB1 SPTB SQSTM1 SRL SRPK3 ST3GAL5 ST6GALNAC5 STING1 STK17B STMN2 STX3 STYK1 SUCNR1 SULF1 SYCP3 SYNDIG1L SYNM SYNPO2 SYT6 TAC1 TAPBP TCAF2 TENT5C TES TGFB1 TMCC3 TMEM108 TMEM132D TMEM132E TMEM151B TMEM169 TMEM182 TMEM217 TMEM255B TMEM26 TMOD1 TNFSF11 TNIP3 TNNT3 TNS3 TRANK1 TRIM14 TRIM22 TXNIP UBASH3B UCP2 UGT2B7 ULBP1 ULBP2 USP43 VASN VEGFC VSTM2B WDR44 WFDC1 WIPF3 ZDHHC23 ZFP36 ZFP36L1 ZNF106 ZNF365 ZNF385C ZNF556
Column: mmc3.xlsx-Hoja1-Unnamed_1

Genes (181): AASS ABCB5 ABHD4 ABL2 ADGRG1 ANGPTL4 AP5Z1 ARHGEF6 ARMC9 ASPHD1 ATF3 ATP11A ATP1A2 ATP6AP1 AXL AZGP1 B3GALT1 BCAN BCAP31 BGN BLM C3 C5AR1 C5orf58 CA2 CAMK1 CARD10 CCDC121 CDR2L CENPF CEP78 CHAD CHN2 CIP2A CLCF1 CNDP1 COL9A1 CRLF1 CTDSPL CTSB CTSV CXCL11 DEPDC1B DHFR DLX5 DPP10 DPYSL5 DRAM1 DUSP10 DUSP5 ELAPOR1 ELAVL4 ELL2 ELOVL4 EME1 EMP3 ENG EQTN ESRRG FANCI FGD3 FGD4 FSTL3 G6PD GADD45B GALNT2 GAS2L3 GBP4 GCHFR GDNF GEM GLYATL2 GPM6A GPR83 GRIK3 GYG2 HAP1 HCN2 HFM1 HPCAL1 HSPA12A IL11 ISG20 KCNA2 KCNAB1 KCNJ10 KCNJ13 KIZ KSR2 L3MBTL4 LAMP1 LMNB1 LMO3 LPAR4 LYPD1 MAFF MAP1B MAP2K6 MEGF10 MEGF10-DT MFNG MIS18BP1 MLLT3 MMP14 MMP9 MUC7 NAALAD2 NEK3 NHERF2 NKAIN2 NR1D1 NUDT7 OSGIN1 P2RY12 PADI2 PAIP2B PCDH15 PDE5A PDE7B PEA15 PEPD PGCKA1 PIP5K1C PLAUR PLCH1 PLPP4 PMFBP1 POPDC2 PPARG PRELP PRKCI PRMT2IP PRR7 PTHLH PTPRN RAB36 RAPGEF5 RBMS3 RNF125 RPS6KA5 RYR2 S100A11 S1PR3 SCN1B SCRG1 SH3BGRL3 SLC12A8 SLC18A1 SLC2A8 SLC37A2 SLC7A8 SMAD7 SNX22 SPATA31C2 SQSTM1 SSC5D STON2 SUMF1 SV2C SYT5 TENT5C TFPI2 TGFB1 TIMP1 TMEM151B TMEM182 TMPRSS9 TNFRSF1A TP53AIP1 TRIM22 TRMT9B TTBK1 UNC5B VAT1 VEGFC VGF VMP1 WWTR1 ZFP36 ZNF365 ZNF519
Column: mmc3.xlsx-Hoja1-NF2_-_-_2F6

Genes (181): AASS ABCB5 ABHD4 ABL2 ADGRG1 ANGPTL4 AP5Z1 ARHGEF6 ARMC9 ASPHD1 ATF3 ATP11A ATP1A2 ATP6AP1 AXL AZGP1 B3GALT1 BCAN BCAP31 BGN BLM C3 C5AR1 C5orf58 CA2 CAMK1 CARD10 CCDC121 CDR2L CENPF CEP78 CHAD CHN2 CIP2A CLCF1 CNDP1 COL9A1 CRLF1 CTDSPL CTSB CTSV CXCL11 DEPDC1B DHFR DLX5 DPP10 DPYSL5 DRAM1 DUSP10 DUSP5 ELAPOR1 ELAVL4 ELL2 ELOVL4 EME1 EMP3 ENG EQTN ESRRG FANCI FGD3 FGD4 FSTL3 G6PD GADD45B GALNT2 GAS2L3 GBP4 GCHFR GDNF GEM GLYATL2 GPM6A GPR83 GRIK3 GYG2 HAP1 HCN2 HFM1 HPCAL1 HSPA12A IL11 ISG20 KCNA2 KCNAB1 KCNJ10 KCNJ13 KIZ KSR2 L3MBTL4 LAMP1 LMNB1 LMO3 LPAR4 LYPD1 MAFF MAP1B MAP2K6 MEGF10 MFNG MIS18BP1 MLLT3 MMP14 MMP9 MT-ND6 MUC7 NAALAD2 NEK3 NHERF2 NKAIN2 NR1D1 NUDT7 OSGIN1 P2RY12 PADI2 PAIP2B PCDH15 PDE5A PDE7B PEA15 PEPD PGCKA1 PIP5K1C PLAUR PLCH1 PLPP4 PMFBP1 POPDC2 PPARG PRELP PRKCI PRMT2IP PRR7 PTHLH PTPRN RAB36 RAPGEF5 RBMS3 RNF125 RPS6KA5 RYR2 S100A11 S1PR3 SCN1B SCRG1 SH3BGRL3 SLC12A8 SLC18A1 SLC2A8 SLC37A2 SLC7A8 SMAD7 SNX22 SPATA31C2 SQSTM1 SSC5D STON2 SUMF1 SV2C SYT5 TENT5C TFPI2 TGFB1 TIMP1 TMEM151B TMEM182 TMPRSS9 TNFRSF1A TP53AIP1 TRIM22 TRMT9B TTBK1 UNC5B VAT1 VEGFC VGF VMP1 WWTR1 ZFP36 ZNF365 ZNF519
Column: mmc3.xlsx-Hoja1-Unnamed_4

Paper: PMC13520096
